Paper: PMC10709128
Gene lists read by software from the paper's tables and supplementary files (Rummagene). Names were converted to human gene symbols, whatever the organism studied; row order is not kept.

Column: mmc2.xlsx-Table_Supplementary1-gene_name
Caption: metabolites. We also performed a manual investigation of candidate gene-metabolite pairs (Tables 2 and **S1**)  Table S1. Manual annotation of S+/S- hits, related to Figure 4, STAR Methods
Genes (103): UGP2, GADL1, GATM, MVK, ACSL5, GALNT9, ADCY9, CSGALNACT1, ETNK1, P4HA1, SELENOI, ASNS, ACADS, GATB, AOX1, CYP2C9, NT5C1B, PLCE1, KYAT3, ENPP3, PPAT, INPP4B, ELOVL6, ABAT, NT5C3A, ACYP1, MTHFD2L, OXCT2, GFUS, NT5C1B-RDH14, CERS6, PLAAT3, AGPAT5, PIK3C2G, DDO, SMPD1, PDE1C, PNLIPRP3, PDE7B, ENO4, ENPP1, PRODH, SARDH, AOC2, TPI1, ENTPD1, HMBS, ADH1C, CERS4, GYS2, GGT5, MTR, PTDSS2, GUCY2C, TALDO1, GGCT, OAT, AOC3, EHHADH, HMGCLL1, TKTL2, DPYD, GLS2, P4HA3, ACOX3, NEU4, GGT6, PFKL, UGT2B17, KYAT1, NT5M, HADHB, AGPAT4, GALNT17, DGKB, CEL, MGST1, FHIT, ACSL6, CDS1, DGKH, ACOX1, HK1, IDH3A, CERS3, UMPS, PC, ACSBG1, RRM2, UPB1, HACD2, DERA, RIMKLA, CHDH, CHKB, GGT1, MOGAT3, ASAH1, SGPL1, NOS1, GALNT6, PDE4B, AUH
